Gene lists read by software from the paper's tables and supplementary files (Rummagene). Names were converted to human gene symbols, whatever the organism studied; row order is not kept.

Genes (5): SETD2 PBRM1 VHL KDM5C BAP1
Column: v1.xml-Table_2-Characteristic

Paper: PMC5545055
